Paper: PMC7381958 (part 2 of 3)
Gene lists read by software from the paper's tables and supplementary files (Rummagene). Names were converted to human gene symbols, whatever the organism studied; row order is not kept.

Column: 2430846.f1.xlsx-Table_S1-Unnamed_4
Genes (1311): TMEM131 FANCD2OS NLRX1 KCP ITGAD NCAN OTOA UNC93A TSPAN19 TET1 KIZ NLRP13 BLTP3B CIZ1 PPP1R15A NUCB1 IGSF21 ASXL3 STAB2 USPL1 DPYSL2 PAN3 SAMSN1 ALDH1L1 MAN2A1 EGF HHATL ZNF853 HPS4 MFSD11 SDE2 DENND1C GNL1 UTP25 SRRD ZNF354C ZNF750 DIS3L COL6A6 SPATA21 CCKBR ST6GALNAC3 UGT2A1 LMTK2 SLC38A12 VIPAS39 ARNT2 PTGR2 CIPC AGK SHARPIN KCTD17 ADCK2 PEX11G FRMPD3 DHTKD1 EXO5 UBA7 SSTR2 HRH4 B3GLCT CEP68 ATG4C CENPU AMPH DCDC1 PRAME CARD6 MPDZ FAM161B FZD6 CNKSR3 CDC20 BTBD6 GRAMD1B ZNF875 TMEM212 UTP18 ZNF239 PLEC ZFYVE26 AAAS LARP4B ALPL CLPB EFCAB6 TCAF2 MIF4GD LMTK3 RIPK1 MCPH1 TLR6 SSTR5 CCDC57 SYCP2L RSPH3 EPHB6 EPAS1 DRC4 DPH6 CDHR5 ATF7IP2 NUP155 SLC7A7 TBCE UTP14A CNTROB GLI4 COL18A1 GPR161 USF3 SEC24B ATP6V0A2 IDE KIDINS220 MLPH CDH26 REN BMP3 RELN MUCL3 MACF1 TTC34 PIAS3 PRKDC NEDD4L MTIF2 PLA2G4F MTRR DYRK4 WDR81 HSPH1 CHD1 HIRIP3 SRBD1 ALK TARS1 FUZ OLFM4 HPS5 NECAB2 WDR27 PGAP6 LAMC2 SLC4A9 CCHCR1 ZFHX4 ZNF544 TNRC6A TTLL8 MRPL58 ZBTB47 FANCM HIVEP1 PARP3 RESF1 ADCY10 ENSA SNTG2 FAM171B MDN1 NCAPD3 PCSK7 LRRIQ3 WDFY3 SHPK ZFP28 PKN3 HELZ2 SECTM1 ADAMTS20 ITGAX SH3PXD2B SMIM43 DPH7 PSMB10 KDM3A UBR1 CCDC78 HRH3 IGSF5 CCSER2 MYOM3 NBN DNAH12 IRAG1 ARAP2 CADPS GPR15 LPCAT3 SYNE2 SPATA31A3 GPRASP3 MSR1 ADGRF3 GCFC2 ZNF619 SEMA6D QTMAN ELFN2 DDX24 PPP1R10 NPC1L1 AEBP1 FOXRED1 RAB39A ACAD9 WFDC13 ZNF169 ZPLD1 MTBP MAP2K1 POLM CCDC158 WDR88 MTCL1 FSCN3 TGM1 LAMA1 TMEM132B PRUNE2 TMC8 HPX ADAMTS4 TSPAN10 POLD1 RPL7L1 ERMARD SPOCD1 STBD1 MGAM TICRR FAM114A1 ADPRH OTUD7B COL4A2 SPN PATE2 ATP6V0D2 CD3D TSHZ3 CNNM1 NUDC MAN1B1 ZNF592 LCN2 NLRP2 UNC45B ISM1 DMGDH TAOK2 CEP120 PEX14 DDX52 NACAD SLC66A1 XRCC5 UBXN10 GNB1L NAT10 DGCR2 LAMA2 CHD5 DHX16 IHO1 SH3TC1 ZNF469 ABCA12 KDM1B TPO ZSCAN25 PREPL ADAMTS14 PARP14 ASAP3 NAV3 PPM1H NES PADI6 RAB4A PKD1L2 MED22 RBM15B CEP85 RFX5 VWA2 FAM234A MMP21 ABCC6 COL15A1 DHX34 PPRC1 CATSPERD PIEZO2 SPATA24 LAIR1 ENPP7 RAG1 HID1 SHROOM3 PALD1 MTMR11 LAMA5 STEAP4 PRAM1 CC2D2A AKAP3 TPPP2 PRORP DSG3 EPG5 KDM5A RPTN VWA8 PILRB CCDC63 AGMO ATP4A PRSS35 TSEN54 GIMAP4 SLC35B4 SLF1 SLC39A12 TEP1 PELO ZSCAN4 ECT2L DTHD1 TOPAZ1 SH3YL1 ATP2C2 BRCA2 ITIH2 ZNF292 PAX7 PLA2G6 SLC14A2 CCDC90B ACSM5 ELMOD3 ASB14 EVA1A SYNE1 RAPGEF1 ZNF417 MMACHC SERPINB2 TRIM65 FAM178B PTK6 CLUL1 SERPINB1 TBX5 CFAP44 PDHX NISCH SLC17A9 LEPR MTMR4 B3GALT4 NRCAM RIMBP3C NLRP3 PLA2G4E DCAKD DUS3L FMN1 PSAPL1 TMPRSS4 KLHDC8B SPICE1 RSPH14 FBN3 PLXNA1 ZNF532 CACNG4 MROH5 USP38 ULK4 TMEM67 ATP7B RASGEF1B AATF GPR37 PON3 RIN2 PTPRJ BCORL1 NLRP5 ROS1 ADAMTS12 OLFML1 KASH5 GTSF1L APOBEC4 GALNTL6 PGM3 NUTM1 SRCAP MPRIP FEZ1 TGS1 HNMT ZAN CDKN1A SLC34A2 WFDC2 PSD3 ASPN CDC25A BTNL9 SMTNL1 TMEM236 LYSMD2 ANKRD33B CCDC88A RYR2 GPR158 CCDC7 DTYMK DNAI2 ENTPD3 CHRNA6 ANGPTL4 UBXN8 SCN10A CLIP1 SMC1B PPP1R36 PLA2G3 ADCY4 FBXO40 GREB1 TTF2 ABCA13 KLF17 FAT3 DUSP22 FREM3 NOL4 TASOR2 OBSCN IBTK ITPKB COL13A1 TDRD3 NADSYN1 NDC80 GRIN2C ATXN10 CFAP46 KCNJ16 SCAPER ZDHHC8 CMYA5 NCKAP5 SUCO KYAT3 CUBN TRPM2 KCNK9 ALDH7A1 ATP13A3 ZNF621 CD1C TRPV1 SPIDR DEPDC4 MYRFL TTLL4 ZNF573 CDT1 WSCD1 PTPN22 PARVA TRIB3 MFAP3L SACS DAAM2 SLC5A1 XG RRP12 PAPLN PIK3C2B VWA3B DNAH17 AP5M1 ZCWPW2 BPIFB6 TACC2 CCN4 ST18 TMC6 USP19 ZC3H12C HHIPL2 RXFP2 AKR7A2 ADAM12 MICALL2 SLC16A12 EIF3G MAD2L1 FSCB NGLY1 POMGNT2 OTOG CKAP2 OPTC RDH13 PASK GPN1 ICAM2 SYNE4 SPTBN5 FCMR SCARA5 MINAR1 ZNF286A ASPM PIWIL1 LMO7 ASIC5 FER1L5 ARMCX4 OTULIN MICAL1 DECR1 DNTTIP2 TMEM94 E2F8 SLC8A2 CD38 DLL1 DTX3L ZHX3 RTP4 ADGB RNF157 CAPRIN1 SHROOM2 TRMT1L DNAH8 SHMT2 BIRC2 STAB1 HEPHL1 TNFRSF17 SOD1 DNAH3 GPR32 GALNT6 CDH16 LYST ZBTB14 RRP1 MBTPS1 SS18L1 TBC1D14 UNC13C UVSSA DPY19L2 DISP1 MAK PAQR7 TG DNAH5 TTC23 MTTP CHD7 ARHGEF26 SCYL1 PRX LAMB4 SEC23B MPHOSPH10 SLC12A1 CCDC186 WASHC4 TNFRSF25 ZNF513 ANKRD60 WASHC5 ZNF658 ARID4A GALNT5 TMEM52B TLR10 MMEL1 SLC8B1 FCRL4 MEGF6 WEE2 FCGBP SMARCAL1 RNLS IL17REL RUBCNL CDK20 CLEC10A KMT2A TRIM66 C2CD3 DSP FBF1 DNAH14 CAD ZNF404 CDON SH3RF2 TMEM184A GALP PDZD2 UBR4 MAP3K4 MCM9 KRABD3 RPL37A OTOP1 GEMIN5 TPCN1 NEU2 LEUTX IFT54 ALDH16A1 ZNF329 ACOX3 BBS4 ABCA9 IL36G ZNF281 BAZ1B GARIN1A AFAP1L1 DHX9 HIPK4 NDUFS4 WDR76 PUS1 PPP3CB SERPINB6 AFG2A CNTNAP5 FAM151B ZNHIT3 ALMS1 CFAP43 IFNLR1 BDKRB2 WWC3 MTMR12 TRMU CAMSAP1 NFX1 TNN PRDM7 FMN2 PLA2G2A SLC38A10 ZNF606 ZNF891 TAP1 TPH2 TAPBP CRIM1 REC8 NID1 CABP7 FHIP2A PPARA MAMDC2 ZNF667 ISLR SELENBP1 ODAD2 SLC60A1 SUSD5 SCNN1B QRICH2 FOXK1 ERRFI1 SLC46A2 THEMIS2 FAM227B TTC28 AKAP9 GANC SPEF2 TRIM56 TEX15 DSC3 CTSO BCOR CTSA CUX2 COL19A1 ERCC6L2 OSBPL10 FOCAD COL28A1 TLR9 ALPK3 TTLL6 IFITM3 FIS1 ZNF831 IGSF11 SGCG ZHX1 DLGAP4 MRPL43 HYAL3 PLEKHG3 PSMD7 ARHGAP27 NUMA1 NCR1 PCNT OXLD1 NUP214 GTF2H5 AHNAK2 DCBLD1 TMEM221 TBC1D19 HMCN1 PRRG2 TRPM6 SH3GL3 FSIP2 TAF9 DSC1 GTF2A1L FAM217A KLHL38 FNTA WDR46 EARS2 ACOT12 DHRS7C ZFC3H1 SACK1F FCGR2B SPZ1 NPAS1 MTHFD1 TCHH PSD4 BPIFB4 MANBA UNC5B EPHA3 E2F7 EP300 TFAP4 TMEM140 LRRC37A PRODH2 TTC27 ZNF613 CCDC33 MRPL47 TRIM10 SLC35E3 S100A2 QSER1 WDR62 ZKSCAN2 BOC PRICKLE2 TRPM4 ODC1 B4GALT4 PER3 RBL2 SLC38A6 GCC2 HPS1 LY6G6F FAM181A SLC19A3 ICE1 DAPK1 NEURL4 SLC28A2 KRT82 CC2D1B ADAM22 HHLA1 DYNC2I1 BSN ZKSCAN7 EP400 PCMTD2 CPXM2 THSD7B ARHGEF38 PRG2 ALOX15B TMEM44 PRTFDC1 MRPS18A IL26 HADH IQCJ JAML COL12A1 MAT1A ZBTB8B MDC1 MALT1 RDH5 ZNF407 CCNB1 ZNF620 RAB11FIP1 PER2 DDX43 ALKBH8 SERGEF ZFHX3 EFHB BHMT AFF1 IDO1 TMEM115 IWS1 GNS DNAH9 LAMC3 OTUD3 ZNF3 BAG4 DAD1 ANO2 ENDOD1 OTOF AADAC SELPLG SEMA7A CES2 GPATCH1 DRD3 ZW10 S100A1 SLC38A8 LINS1 TMEM125 AGXT2 DNA2 ERCC4 GPR142 SFXN5 HIPK3 HSPBAP1 UMOD BTNL2 MTG2 LRCH1 ZAR1L AFMID FFAR4 CKMT2 ZBTB32 NEK1 ARAP3 SKIL WRN ABTB3 ENPP2 RGS6 TRAPPC6A LTN1 AKAP1 SCYL3 AZGP1 SKIC3 NAV2 ENTHD1 NDST2 SMG1 FAM135B LRRC47 MST1 RWDD2B CLU BNC1 PPP1R9A STARD9 VSTM2A RAB44 SEC14L1 PCSK2 DYNC2H1 NPFFR1 INMT NSUN2 NCF1 ALG11 CHST15 CHIT1 CASP8AP2 ALPK2 GJA5 PCSK9 CDC45 IGDCC4 LAMB1 ZNF572 BDNF MIA3 SYNPO2 KCNJ11 FMNL1 OFD1 PCCB KIF25 DHPS NUDT16L1 HECTD2 ACER1 CFAP97 SWT1 ZNF16 N4BP2 GYG2 TIMD4 RFTN1 CIART CROT RNF213 CRACR2A DCHS1 SLC17A3 CD109 RIBC2 BMPR2 DNAJB2 PAQR5 LRRIQ1 GIMAP7 TUT4 FBXL6 SORCS2 PIK3C2A EVI5L MEGF11 ZNF772 NPPA TCEANC2 NWD1 MECR CHN2 TIE1 SPTB EDEM2 GML GPR143 HACL2 PTGIR UCP1 MYO9A ZNF568 THNSL2 GALNT12 TRPS1 LRRD1 CCDC66 OGDHL KDM5C PCDH20 TMEM256 STON1 TNC HAUS3 H6PD FAM186A FAM47E RMDN3 APOBR PDE2A WLS BFAR SLC5A4 PLB1 PDE8B PITPNM2 SSH2 LCA5 SLC38A11 CD300C FETUB RNF186 FRY ARHGAP23 PCIF1 UBXN2A PRCP TBX1 TECTA STPG2 MAMDC4 COL7A1 ABCA4 CCDC112 FREM2 SERPINA9 RPAP2 ZNF135 SDK2 IRF9 MAP3K10 CCDC40 KANK4 RUFY4 SLC35E1 ANKRD61 MROH2B CLASP1 BACH2 ATP2A2 STX12 MMP8 MRM3 ATP13A4 BTBD8 CD207 USP5 MYBPC2 WDR17 TTLL9 IL17RE SVEP1 SALL2 SUCNR1 ERCC6 ELMO3 ANO9 PGM2L1 IDUA ZFP41 EVPL MARF1 SNX13 CAPN9 RGSL1 DUSP29 UBN2 ASPA ZNF394 CCDC9 CABS1 VILL MAP3K12 SENP5 SCARA3 ATP10B HGD RSL1D1 SSC5D NXPE4 STK11IP TMEM169 NKAIN1 WFDC8 USP43 PI3 PFAS BUB1B NFKB1 RNF31 DRD5 ADAMTSL3 CPD ABCC8 DEFB129 VPS13C GUSB L3MBTL2 HAO2 XKR5 BPIFB3 ZNF48 ARHGDIB CELSR1 TTLL12 HEATR6 LRIG3 KIF24 DYRK1A PHETA2 CEP63 UBE4B PMFBP1 HEATR1 TET2 WDR89 FAN1 CFAP69 LRIT2 APTX SMPD4 TRPM1 CFAP58 ELOVL2 NUDT15 SUSD6 PHF3 UBE2J1 ARHGEF5 TNS4 IQUB PSME2 RABGGTB MAP4 SLC5A2 TMEM45B TNFRSF8 MMS22L DFFB TMTC1 RPGRIP1L MAN2B2 CD69 ETNK2 TDRD1 CDKL2 MX2 XCR1 ZNF583 FRMD1 C1QC EVC2 PIKFYVE FLG2 L3MBTL4 PDCD2 PHF12 ITGAL RTL9 TOE1 USP13 RFESD CKAP2L MBD4 ADGRL4 SLC25A23 TKTL2 ADGRB1 TMEM126B ATAT1 DMKN CEP164 TCEAL9 SNX19 COL5A3 NUP62 GRK5 CCN5 ICE2 PARP4 MRPS22 NAIP PLCE1 GOLPH3L EXD1 ABCC12 SLIT2 SLC6A12 THUMPD2 TIMELESS PTPRT FHAD1 CLN6 GTPBP8 DDX11 SEMA4B ARID5A HDAC9 SEC24C DNMBP MCM10 JMJD1C MTO1 KYNU RIOX2 NMUR2 KIF17 CASP10 LCA5L SPATA1 DNAH1 USP9X ZNF687 ZNF551 SMLR1 GEN1 DYSF ANK2 KPTN SEC16B DRC2 RBM44 GDPD3 ETFBKMT LARS1 ARHGAP32 ZC3H6 ODAD3 WDR90 NTF3 ALKBH2 FUT9 MX1 BTN3A3 TARM1 GUCY2C RPL4 ABCC10 LRP1 BANK1 MYO7B CENATAC ENPEP COBL UMODL1 E2F5 GASK1A TLR1 BRDT RNPC3 GGA3 SERPINB8 RBKS OLAH STRA6 PROC GTF2H4 KATNIP CBX2 ZFP69 F3 TBC1D22B CSF1R ZNF106 ESS2 ZNF518B ELP6 PDE1C SHCBP1L PEG3 CACNA2D4 NOXA1 CCDC24 BEAN1 ZNF132 FAM221B ADRA1A MXRA5 ZNF274 PARP9 CDCA5 TOP3A ZFR PTPRH IGDCC3 HSF2BP FASTKD3 MKI67 RBM6 DENND3 CCDC61 SLC32A1 JAM2 RAMP1 PRSS12 PRMT2 TLL1 DYNLT1 GRAMD2A FAM149A TRAPPC8 S100A5 TFCP2 DDX55 TRUB1 SETBP1 SORBS1 N4BP1 BPHL PCNX4 F12 AMIGO3 SLFNL1 DNAJC17 PKDREJ PTPN13 TLN2 LTBP2 ZNF541 BIN2 DUOX1 NPM2 XDH ATP5MC2 ZWILCH SHQ1 CPNE6 GFM2 MS4A14

Column: 2430846.f1.xlsx-Table_S2-Unnamed_1
Genes (2368): CNTRL ICAM2 HAP1 NUP214 MYO5C UNC5B SYNRG ZNF839 ECT2L HIVEP2 RNF169 SYNE1 PLCG2 ARMC3 GSDMA NIN LAMA4 INTS12 HTR1E THSD7B VPS26A SLX4 NFATC3 C8A DCLRE1C KCNQ4 TMEM185B FBN3 FEM1B RBM5 WDR90 NFIL3 HIP1 OTP SPATA21 PPL CDK5RAP1 ZBBX C3AR1 ANKDD1B UBQLN3 TMEM260 SURF4 KIF6 PDXDC1 NUDT19 STARD3NL TRPV5 HAUS8 LRRK2 ECHS1 CA8 ADGRV1 CGN GPRIN1 MYH6 AP4E1 FAM228A TET3 GLDC SKOR1 TANGO6 LIMK1 MAP3K13 GLI2 CDK5RAP2 ERBB2 MYO10 RORB RIPK3 PTGR1 BHMT2 WBP1L ADSS2 NEFH CIRSR MAP3K1 NAXD FANCA C1QTNF2 XIRP2 CD68 SHCBP1 OC90 TMEM239 SCN3A FILIP1 HDAC5 CNTFR CDH9 RIPOR2 TAF15 THEMIS NAA25 PICK1 MUC6 TRAF3 ARID4B RAG1 TMEM183A TTLL4 SYN3 MAST4 MAP7 XKR5 MICU3 SH2D5 ANO2 PALLD BMPER PWP2 AGBL2 IVL LGALS12 ALG8 TTI2 TIFA MDC1 KLHL11 CC2D2A NUP210L PABPN1L RNF6 B4GALNT3 GPR156 TMEM63B ZNF329 GPR12 WNT5A VWF ADAD2 ZNF396 LINS1 CHST2 ALAS1 ARF1 COL7A1 TEFM COL12A1 ADRB3 DGCR2 TMPRSS7 ARMC5 ALG12 CTBP2 NDUFB3 SHQ1 DOCK6 REV3L MMAB DYNC2H1 CHRNB3 SPINT2 DALRD3 CGNL1 DPYD C6 ZNF343 CTNNB1 PNLIPRP3 KDM2B MAP1A FCRL4 PIK3AP1 UNC45B ZKSCAN4 DMRTA1 SLC38A8 SNTG2 RPGRIP1 RNF43 PADI3 CD151 TFEB ADCK2 ATG10 ESF1 PRKDC QRICH2 ZNF219 TRPM4 THTPA ZSCAN9 CRCP MIIP PCSK7 SLC6A9 CHAF1A SCTR RAD54L MTREX ENPP3 NEK9 COG2 ARFGAP1 TMEM225 YY1AP1 STRC PTCD3 LRRN2 DDX20 PUM1 DTHD1 NES VPS9D1 SGCG ADAMTS20 SEMA3F RNASEK TIE1 USP25 FYTTD1 RALGAPA2 TPPP2 NPC1L1 HNRNPF FBXO11 CWC27 HELZ2 GPATCH1 TACC2 MATR3 FITM2 SCAP MRPL37 HAUS6 PARP2 DNAH2 DGKI CD300LG GHITM SLC44A2 RAB6A USP13 HMCN2 FNDC7 DISP2 SPATA9 MCM9 CLPTM1L ZYG11B SLC33A2 NDUFB9 ZNF532 RALGAPB UPF3A USP54 DIDO1 CEP250 CAPN5 RUFY4 FCRL3 HID1 ZBTB49 PCSK1 POLR2G NAA16 WDR64 FBXO39 SLC15A5 SERPINA4 FAM193B PCNT RAB44 M1AP TCOF1 LOXHD1 DNAH3 SEC23B CPPED1 NBEAL2 SPATA17 NBN NHSL1 LIG1 TSGA13 ADAM9 CR1 HIPK1 AFG3L2 TNXB SLC35D4 HSPG2 MTHFD1 MBNL2 WBP2NL CFAP61 OTOGL CFAP70 CCSER2 SLC39A14 METTL2A SH3PXD2A CARS1 FAM178B ARHGAP33 HFM1 DNAH5 ALG14 PRR35 DMXL2 TDP2 RIMBP3C CCDC146 CIT TIAL1 GPR15 POLI PFKP CDCA2 ESPNL CEP164 LAMA5 ZNF114 USP22 ACACB ARHGEF38 KNTC1 DLL1 SERPINI1 TRAP1 COPG1 PRPF4 PATL2 PLIN4 RGS3 IQGAP2 DGKH OTOG FZD6 WDR55 PDCD1LG2 POLR1G SARDH EPHB1 TBC1D15 SPTB ASAH2 GARIN1B LMF2 MYO7B NCAM1 PPID KLRG2 NUP153 TBC1D24 BCL2L14 LMTK1 PFN1 SNX5 PHF3 RBL1 AOAH AMH ATP9B CAPS2 ICE2 KCNJ1 FN1 LEKR1 IL20 MYOF PLEKHA7 PREP CARMIL3 SMO GFRAL PNOC KIF16B ABRAXAS2 MLLT10 PTGFRN APC ERICH3 CUX2 AHNAK AKAP12 CES1 TGM6 FBXO15 PKP1 AGT GARIN5B RECQL5 CARD9 RPGRIP1L KCNRG CYLC2 VWCE ALPK1 PLCH1 INO80 ENDOD1 ARMC12 GGT6 TSHB FAM124B RAB11FIP4 MILR1 ZNF24 REV1 LARP1 ZNF573 RTN4IP1 PAQR6 MICAL1 TLK2 ANK2 PLA2G4F COL4A2 TMC8 KIF21A PPP1R26 DNAH6 LEPR COBL GOLM1 SPTBN2 ITGB5 CDADC1 MYO5B CENPN CATSPER2 COL17A1 ZNF25 NID1 PKD1L2 TTC14 EXO5 CD247 FBN2 DLG5 AKAP4 SLC16A10 BTBD7 RPAIN KRT72 LRRC34 IL20RA MDH1B CWF19L1 ZNF157 GCC2 RAB11FIP1 CDC7 SCN5A PIDD1 ATAD5 TRPV3 BNIP2 GRID1 WDR54 FER1L5 HCFC2 PPM1B TMEM150A SEMA6B DNAJB6 USP19 NLRP5 MBD4 ERAL1 PIK3C2B MCPH1 ACADVL ZNF404 IGFN1 PASK TMPRSS5 TENM2 YAE1 SCARB1 MROH5 GNA12 KANK4 TCN1 NOD2 CARD14 C2CD3 CXADR CCDC73 RPAP1 SUCO CFAP251 TLN1 CFAP69 FXYD1 RREB1 TMED8 MTSS2 MACF1 MYO5A RPL27A SCN9A IMP3 BBS9 HSD17B13 GOLGA4 SH2D2A CDH23 SDR42E1 LUZP2 AGK RSPH14 TEAD3 MGA MVP HSPBP1 GYS2 PECR WDR46 SLK ASPSCR1 PLEKHM2 IFI44L PTPRJ HPS4 DMP1 APAF1 MYH15 DEPDC4 SLCO4C1 CRIM1 PLEKHG3 RPL6 SCNN1D FBXW8 DNAH11 NBEA NAIP MARS2 KLHL21 CNGA1 CDC42BPB SI BCKDHA KIFC1 ANGPT2 DR1 IGSF21 FAM3B DAPP1 RANBP3L ZNF804A TTC21A RPS6KC1 CISD3 CC2D1B EPHX2 AKT2 TLR10 BOC GALNTL6 TNK1 CDCA8 KDM8 ZNF106 KIN EFCAB6 THPO ACRV1 FAM184A LRIT1 LRIT3 AXDND1 NUMA1 PLCB4 NFIB TRIM29 AK9 LRRFIP2 PRSS16 TNC TCTN3 MRPL21 ZNF322 ASS1 GTF2A1L EXOSC10 SLC4A10 MAST3 SZT2 SPOCK3 NTNG1 FAT4 LRRC4C FYCO1 TBC1D2 CD5L FNDC1 ZGRF1 ANLN BICD2 ZNF7 FAM131B ST6GALNAC5 ECM2 PTPRC SYNE3 TSSK3 PRRT3 ZNF618 BMP2K ATXN10 TAB2 SPNS3 KIAA1549 UBAP2 MTNR1A FAM90A1 CCNP ZSCAN20 MYBL1 DNAJA3 L3MBTL1 MS4A13 HEG1 ERAP2 PIK3CG SPC24 BBS1 SPTBN5 TDRD5 PDZRN4 PLEKHG2 COL11A2 NMRK2 C1QB RNF213 STAB2 PCNA LRP5 NPAS3 ABCC10 PLD1 ALG6 COL28A1 CHD2 TMEM132D CALD1 PCLO TXN2 CUZD1 LRIG2 DEPDC1 ZNF469 MUCL3 ABCF1 TECTA VTA1 GAB2 PROX2 CD300LD ABCA8 PLCH2 NAA30 KPNA2 UBXN10 ZMYND8 WHRN PHOX2B TRPM2 KIAA1549L PHF12 COL22A1 CATSPERT ANKS4B LRRC45 ABCA9 MYH14 DSPP EXD1 ELFN2 ATP8B4 BMAL2 RPSA CORO1B ANKRD26 ZUP1 NIBAN1 NHLRC2 NVL SPAM1 ZNF613 ITGA11 ZBED5 DHX34 OPN4 MAP9 HTR3E CEP97 TECPR1 MYOM2 GAS6 DELE1 FAM221A MTHFSD MDN1 ERICH6B MINDY4 CDR2 PYROXD2 KNL1 TG MICAL2 HGFAC MYO3B EPB41L1 AGXT CENPF PIF1 DCAF11 VWA3A TOR1A MBP ADAMTS13 GCN1 MKI67 TATDN2 SUN3 SOS2 ITPRIP RNASET2 VWA3B PDE9A MROH7 BIRC3 WDR27 XPOT POLE2 HSD17B8 MKS1 MED22 PCDHB2 ZNF227 MUTYH SLC4A8 JRKL HSF2BP ENPEP MEGF6 PIEZO2 ST8SIA2 KPRP CCNE1 PTPRG BUD13 TPRN ZNF84 PEPD OTOF NCAPG HNRNPUL1 CLMN WNT3A ACTRT3 MINAR1 TKFC FSCB ASB10 MUC15 CFAP210 LZTS2 NCKAP5 DCPS ADGRB1 RHAG MYCBP2 RAD51AP2 ADGRL2 ZNF804B EFR3B BRD2 LPCAT1 ACTL6A TCERG1L CHPF LNP1 ZNF782 SYT16 TRAF3IP2 RAD54B VPS13D ADGRA3 PAPPA NACC1 NLRC5 AGBL5 RRM1 DOK1 PSKH2 SERPINA5 LYST ZNF454 PEX1 A1BG PACC1 FAH PDZD2 TULP4 RCN1 LAMC3 RRBP1 PRDM5 SLC2A4 ACR PNPLA8 SLC37A1 DISP3 PAK6 BCCIP NDFIP1 DDC SYT8 F5 PKDREJ ACBD3 FGD3 CPSF4L GALNT15 SLIT2 SYNE2 SNX1 SEC24C GPR4 KIFC2 RINL AZGP1 CHEK2 STAT5B TAGAP MUC16 CCDC136 GABRB1 TMEM72 MPDZ ALK GNPTAB SIDT1 CHD5 SETX VPS13C HYDIN S100A11 PON2 ELF5 CYFIP1 MARK4 IL24 VWA5A GREB1 KIF27 KPNA5 CDH10 MEPCE ZFYVE26 FMO1 ACOX1 IL22RA2 ZNF473 CLEC4D ADAMTS10 FERMT1 CNDP2 MTF1 AP1M2 FRRS1L THG1L SIAH3 NRAP DOP1B PCDH10 CLSTN1 ADGRE2 DISP1 SPARCL1 BAX SH3TC2 ALOX12 ZNF567 PHB1 FAT3 SCUBE1 FLG2 GJA4 DVL3 WSCD1 DCBLD1 WRAP73 NUP205 POLQ DCHS1 CARS2 KIAA0753 PRG4 ZNF518B ALDH7A1 TIGD4 NLRP6 ZNF207 SH3RF3 ZNF215 CEP350 RPTN CD22 USF3 WDR75 CMTR1 KCNA10 SLC44A4 CD96 KMT2C OTOP3 NSUN3 LNX1 PLXND1 CBR3 TAF12 CREBBP TRANK1 UMODL1 PKD2L1 AIRE NUP42 HPS3 BRDT MICALL2 ZNF276 B3GALT4 RAB37 ASTE1 LAMA3 OMA1 COL2A1 ASTN1 CFAP57 XKR4 ADAMTS16 CUBN CELA1 CENPP ADAMTSL4 CREB3L3 PLOD2 MERTK CELSR2 DDI2 LPIN1 CADPS2 KRT27 GAPVD1 PADI4 ESPL1 TOPORS DCAF6 KIF2B DNAH17 HSD3B7 TDRD6 SPESP1 NOL8 TSPYL6 MMP21 SANBR HAUS5 PLEC TCHHL1 COL3A1 ZNF862 DDX24 CEP72 SLC38A9 CNTN2 SH2D4B DRC5 PTPRQ CLCA4 ATXN1L FZD7 SNTA1 DMXL1 STAC2 PRSS55 ZNF37A SEMA3G MCTP1 DAPK2 NLRP3 MANBA CSMD2 MTAP SPATA6L PCSK2 TECR SULT6B1 PRMT3 PSMD7 MRPL51 SSTR5 RNF144B EP400 SNAPC3 PARVG TTK SPACA1 R3HDM4 STAM2 EFHB UNC79 LRRC24 ERMP1 ST18 PHOSPHO2 PRSS22 ZNF165 KCTD1 COL9A2 GPATCH8 MYH8 NHLRC3 MIA3 LRP1 TNFAIP3 SHANK2 LRRFIP1 POMGNT1 NDST3 MOV10L1 WDR35 STXBP3 SLFNL1 GLI1 CEP192 PKD1 TNS3 FCAMR CEP78 ZFHX2 ROBO3 ZNF445 IFI35 SERPINA1 ZBTB14 ALOXE3 MAP3K10 NEXN TOR1AIP2 ABCB1 FOXK1 PLB1 IL16 SCGN NDUFA12 NDUFA9 SLCO1C1 PMEL MBD5 SMCR8 KLK15 DPRX LAMB4 ERCC4 PARK7 ARHGAP31 EEF1G ANKRD46 HDDC3 KRT25 CHTOP CCDC150 HEATR1 TGIF2 TUB ACAD9 ZNF488 RTTN YTHDC1 IL6ST EDRF1 KRT8 NEUROD6 AIMP2 MFSD8 DACT2 FMN1 ENTREP2 ADAMTSL3 NCAPD3 RBM26 NELFB LMBRD1 ARSA CARD10 HOXB1 ATP10B EDAR SLC2A9 BSND FREM1 MRPS24 ADAMTS2 ZRANB1 DOP1A ABCC8 POLR1E PIGR BCAN OGDH TSPAN1 NOS1 FAM171A1 CNTN4 TARM1 PRMT5 ENTREP1 PSMD3 KCNH4 QTGAL TXNDC2 UTRN BLTP3A ACBD4 TLL2 WDR17 CAMTA2 GDF2 UTP6 LAMA1 IGSF10 SH3BP1 ZNF608 CACNG4 CD69 TTF1 PDE7A ENPP6 COL6A2 ADGRE3 USP43 PHTF1 FOXN2 TMPRSS9 PNPLA4 ADCY9 CEMIP INO80D YIPF7 LRP1B KRT2 CCDC25 PEG3 TGS1 PITPNM1 RAB1A ZNF512B LGR5 PIK3C3 BBS10 SHANK1 NEO1 ZHX1 ABCC12 RIF1 DDX42 SYNE4 TTYH2 RUSC2 ARHGAP32 BEND5 SLC45A2 ESRP2 PKHD1 ACTL9 EPHB6 MALRD1 GABRA1 UROD PTK7 SRRM4 LTV1 CUTA MOCOS SH3BP2 XBP1 MYO18A ZNF292 WRN RXFP3 DONSON SNCAIP CFAP97 MRGPRF PIK3R6 MCC MYO3A CEACAM20 SEMA4D PTCH2 NSUN2 CABIN1 GCDH STXBP5L SEC22A DQX1 PHLDB1 SEC16B MAP4 KATNIP CD300C CCDC152 EHD1 SETD7 FGL2 ZNF485 SCD5 TMEM132B ZCWPW1 CLCA2 JMJD7 MEP1B CPEB4 ABCB11 NR1D2 FSD2 KRT7 PHLPP2 DSC3 MTFR2 TTPA SDCCAG8 ELMO3 ARHGAP11A MRGPRD UTP18 STOX1 ATG2B CDHR2 CD7 TIMELESS NUP88 PDCD11 MTIF2 ALS2 FAM13C PLEKHD1 FAM111A GRID2 LTBP4 NPHS2 UPK3A TMIGD2 DNAH14 PXT1 USP8 PREX2 CABP2 CCDC180 DHRS7B PPIP5K1 SLC16A12 COL16A1 CCNJL ABCB8 EIF6 RSPH4A POC1B ABCA4 CCDC141 ICA1L IQCN MOSPD3 EYS RRP1B ANKRD45 HIF1A KCNN1 LAMC2 KRT26 CCNDBP1 ALOX12B EIF4B DENND4C XYLT1 NEU3 ANKHD1 SLC35E1 SERPINA10 FASN ASCC3 SLX4IP GPLD1 FGD2 ASIP COL6A3 LRCH4 GPR179 MASP2 DNAAF11 MRPS18B SPHKAP NCOA2 TTC4 C8B ZNF407 TEX35 ZNF281 RANBP2 ANXA10 DDX11 HRNR DSG3 TAF11 CERKL SHISAL2A LAIR1 ZBTB38 PRPF6 UBXN4 CTSD DNAJC22 ATM KDM5A NPR2 LRIG3 BCL9 FMO2 NTM SEC31B BAHCC1 CDT1 PSME2 NCAPD2 BBS5 MAP10 TET2 TEKT4 TNFRSF25 LARP6 ZNF438 HELZ NLRP13 BOD1L1 GPNMB CSMD3 SPEF2 COL6A6 ZNF692 IL17B ABCB5 HYCC1 PLEKHG6 LAMC1 CADPS LIPE CEP290 VSIG10L LAMA2 PBXIP1 TRIM72 FBXO5 PSMD12 R3HCC1L KRT35 VCPIP1 PCNX2 TOGARAM1 KRT5 TMC2 TRPV1 PARS2 MGAM SWT1 ITGA4 NCOA3 ZBTB37 FGF1 KLHDC7A ZNF605 PCF11 RC3H2 CTCFL SERAC1 SACK1C ITSN1 KRT18 TBCD AVPR1A CSGALNACT1 LMNTD2 CCDC66 MTUS1 LIPA DLGAP5 LRRIQ1 ABI3BP TENM3 ANKRD42 ARHGAP30 RAD51B MPO OSGIN1 SORBS1 SREBF1 ZNF541 SLAMF9 ANK3 CLSPN IL17RB FLNB ZCCHC4 BBS12 SPAG17 DGKK SRRM5 ADAMTS12 ACRBP RNF10 ZKSCAN7 ODF2 HYAL3 TNIP1 DGKQ ORAI1 KTN1 VLDLR ZNF596 TTC16 PILRB EFCC1 BUD31 NEUROD1 DENND4B ANKRD54 ZMYM4 TMEM163 CNNM1 SHROOM3 FAM135B HSPA1L KLHL25 TDP1 APMAP CD46 MROH2A LRP2 ARHGEF15 SLC12A5 TBC1D2B EFR3A CNTNAP2 DCSTAMP MUC20 STAM PLD4 KDM5B SLC36A1 FMO5 BNC1 EFCAB3 SNX9 VAC14 PRR5L ACOX3 FAM170B DRC11 CIMIP2B CD109 LLGL2 FMN2 FREM2 IFT54 SVEP1 SFXN2 CCDC68 WAPL AVPR2 RALGAPA1 GLT1D1 PCSK9 BPIFB6 NPL WDR76 PRICKLE2 WWC3 MTFMT SARS2 NUP210 RHOBTB1 ARL3 MGAT2 NEK1 SALL1 ATP10D SLC13A3 RGS9 MYO15A ARID5A PLCE1 AMPH SS18L1 SHMT2 KNOP1 PIGK MS4A14 DNMT1 STAU2 CAPN2 DCC SPZ1 TMEM132A CCNL2 LTBP2 NUMBL ITCH KLHL2 HDLBP PRKCB CRACDL SBDS ENO1 ZNF648 SULF2 EPHA1 DCST1 EGFL7 CELSR1 PRUNE2 AGBL3 PGM3 UBXN2A WWP1 ANAPC4 SEMA6D PIK3C2G MAMDC4 RAB11A TASOR2 ADGRF5 ALDH4A1 C1S PRDM7 OXR1 LRFN2 ERN2 DUOX2 AMDHD1 CDAN1 ZBTB3 RBPMS2 TOPAZ1 MX1 DUS3L CLDN7 PMFBP1 DNAJC16 CUL2 ARPP21 MYZAP CLDN22 NYAP1 ANKRD31 WEE2 MYH13 GALT ZC3H13 VCAN B4GALT7 POMT1 SLC2A7 ERMARD TMT1B CUL9 MIEF2 ITGB8 PLVAP SLC26A8 ZNF23 CAST KIF26A AHCY HK3 JARID2 TEX26 CTDP1 OTOA GALNT5 NEMP2 GRB10 MTR DNAH1 OTOP1 TXNDC16 PDZD7 GLYATL2 MED6 DNAH10 LRRC63 CNOT4 USP14 MYO18B DLGAP4 APCDD1L TEKT5 CST8 ZNF175 RDH5 ABCA6 ALPK3 SPTA1 GOT1L1 IRF4 SMARCAL1 STARD9 OLAH CKB CMYA5 NHSL3 PDE4B MORC3 FBXO34 DLD CCDC88C PLEKHH1 IGF2R ANAPC1 CNTNAP5 TPRA1 SPICE1 EMILIN1 ZMYND15 HACD1 GPD1L KCNMB1 RP1L1 IDE TASP1 CLCN7 KNDC1 MYPN MMEL1 MYO9A METTL25B NEK5 LRTM3 ZNF853 IQCJ SGO1 HAGH TMEM201 SYNPO FREM3 SLC22A5 KIAA1671 PPP1R3B CDK18 CSMD1 DCT PKHD1L1 GPSM2 E2F7 CRYBG3 TKT FABP1 FKBP8 TTC19 UGT8 EDEM2 ABCF3 FER1L6 KIF13B MAP7D3 NYAP2 DNAH9 MIMS2 TLR1 PODXL2 AKAP11 MRPL45 LRRC8B DYRK1A PSAPL1 TNPO2 NF2 UNC5CL CEP44 PTPRZ1 UCP1 GPR33 DHX40 POM121L2 ORC5 SLC12A6 MAP3K19 MTBP RNASE6 MPZL2 EMILIN3 CCDC40 SLCO4A1 ANHX SELL RNF121 NOP2 KIAA1755 HGD LOXL1 YWHAH PIK3C2A VILL ZFPM1 THADA QRFP KIAA1210 CXCL16 LIMCH1 GK2 XRCC1 LRP6 ICE1 SLC22A16 ZBTB24 CTNND2 EWSR1 SLC45A3 MAN2B2 TCF25 GPR171 GLP2R PADI2 KIAA2012 PRSS23 TSHZ2 NR2F1 ABCA13 TAPBPL ADAM7 TRMT44 B3GALNT2 IFT140 MTFR1 SCFD2 ANKRD16 ZBTB11 XPO4 ZNF226 SLC5A4 USH2A THSD7A DFFA VAV3 CENPL AKNAD1 MRPL50 ZKSCAN5 RSF1 SERPINA9 SPATS2 DIP2C GPD2 CTIF FRMPD1 VWA5B1 ANKLE2 DNAH7 PPP1R13L SORT1 NADSYN1 CLIC4 ZPBP ZP4 SF3B4 SIN3A MLKL MYO1E ANK1 METTL23 ACP3 PHLDB2 ZRANB3 IGF1R DAPK1 TEX38 FANCD2 GIMAP7 LCA5L SNED1 AKNA XRCC5 TMEM61 MARCKSL1 BCLAF1 HIVEP1 PCSK5 RTEL1 CROCC OBSCN TTC23 IQCK TXLNB NPAT NOTCH3 YLPM1 STK31 BRAF EPYC CCDC171 TDRD10 JRK NTNG2 BANK1 ADGRA2 MST1 DENND2B RPL26 SLITRK3 CD300A ITGAV SPEN ASB13 AP5M1 ZNF132 DST C4BPA TERT FSTL4 XRCC4 SLC27A4 ALG11 BUB1 GRM1 FAABTP CSK SPINK4 MYADM ZNF772 TRPM1 SCNN1B CASP9 ITSN2 PPP1R21 ALMS1 OGFR IMPG1 HECTD4 SRRM2 MYBPHL DCST2 DDIAS KLHL33 TRIM66 COL5A3 COL6A5 PLCB2 GFM1 FAM135A BTNL2 SLC22A15 ITGA2B CFAP92 TMCC1 MARCO ANKRD44 HOXC10 GYG2 STARD4 CDHR1 TEP1 ODAM CD2AP ZNF536 PRDX1 SMG5 INVS TRPM6 TTC21B ASPG TBX20 DENND3 GPR158 ALPK2 GRHL1 NTSR2 SCAPER AMHR2 ITGAE CCNI2 PARD3B CFAP91 TYRP1 PLCXD2 AHNAK2 KL CFAP221 PTK6 ATXN1 WDR73 MACC1 NFE2L3 ZNF3 MYBPC3 GLS ADCY4 ORC4 CFAP46 CCDC51 RBKS HHIPL2 MEX3B CAPN9 DYSF LRRC19 GALNT6 ANKRD34B TARS3 XPNPEP3 COL24A1 HMCES ACOD1 ADPRH RNPC3 NRDE2 GARIN6 RAPGEF5 SBSN AUNIP SACS RYR2 PGBD5 CACNA2D4 XPO5 PANX1 BRINP2 HECW2 FAM53B ABCB9 KIF1B PTPRH ETAA1 PPP1R9A COL15A1 SVIL DCDC1 MRPS35 IFNAR1 GSS CYSLTR2 SIM2 FCHO2 TGFBI AK7 KLRG1 FRAS1 ADARB1 SLC26A7 RPS6 EPG5 NFIX DTL GCFC2 SNX31 RBBP6 FRY RBM6 PRTG TMEM232 ZFR2 HDHD3 PRRC2A FANCC KIF9 TNFRSF19 FHIP2B CCP110 DLGAP3 CASP10 AVEN ADGRG7 MITD1 CFTR NCF2 ZNF417 ZNF335 MXRA5 DBNL PARP10 CCDC102B DISC1 COL4A4 FERD3L RNF148 COL4A3 NLRP1 NHLRC1 SH3BGR ATP10A TAGLN2 PAPSS2 CNTROB PLXNA1 ETV3L TOGARAM2 ANKRD50 URI1 ALOX15B TMEM131L FGD6 KIAA1217 CASP8AP2 TADA3 CLIC6 ZNF879 MAMDC2 FAM184B DNAAF3 DCBLD2 F2RL2 ADAM29 TRIM55 SECISBP2 NKAPL TGFBRAP1 DCTN1 PLA2G4B CPED1 FAM107B MAP3K2 MGME1 CHN2 DNAJC17 KLHL38 KCNJ2 CKMT2 CPT2 ARHGEF3 PSMB8 ZNF236 KNG1 ZNF470 PARL ETFDH LRRC74A C1R CFAP45 TTN PLOD3 PTPN23 RNF175 GSTM4 HMCN1 RANBP10 PIGG SSTR2 UTP20 DSG2 LRRC23 WDR25 CERK JAK2 KIF20B SCEL HPS1 SDS KIF2C NUTM1 HIP1R SCN8A ABTB3 DNAJC13 NXPE2 DNAH12 NDUFS3 FAT2 ZNF667 CATSPERD PLA2G4D NEURL4 ZBED8 CCT3 DARS2 DLL4 OS9 EVC2 ADAM10 MYBPC2 CAP1 DNAAF19 SYT3 RIN3 ABCA5 MSH3 UVSSA ANO10 CNTNAP4 HHLA1 GSDMC TSPEAR MBD1 BAHD1 ZNF414 ARHGEF19 IL10RA ESS2 DSN1 PREX1 PCDH15 AKAP1 POT1 SAMD14 LIPM ZNF12 MYOZ3 JAM2 NPEPPS GPATCH4 ARL13B KLHL28 ODAD1 JCAD TEX15 CSDE1 UBE2U PNPLA7 SERPINB13 STMND1 MCF2L2 ZNF333 ENTPD3 BRCA2 GAD2 SERPINA12 TULP1 FSIP1 PRELP GSDME GRWD1 NPHP4 CLEC1B BPIFB3 CBLB GADD45GIP1 NFKBIZ PRSS12 DCHS2 EGLN2 RUBCNL PPARD IL27RA CEP170 ACAD11 PER2 TMC5 IGSF5 RBM46 DEPDC5 CCHCR1 ASPM RPLP2 MUC5AC NACA CLN6 HIRIP3 XG USP34 NBAS CDHR3 STRA6 INTS1 KYNU ADAM2 ZNF462 TTI1 ATP13A2 IQGAP3 ISG20L2 MMP15 GAS2L2 RSPH3 POLM MCTP2 ANKDD1A WDHD1 GDF5 TSHZ3 ZP2 EHBP1 TRIP11 GAREM1 CEP152 NID2 IFIT3 TMEM94 PM20D1 GUCY1A1 DRAXIN TLCD3B RELA ARHGEF28 TRIP4 AGPAT5 DDX31 TESK2 UMOD ANKRD35 GGPS1 PARP14 BAMBI CCNB2 GRIP2 MCM3AP BSN SGCZ PPP6R2 ZP1 IFNK IL7R THNSL1 H6PD ZNF502 CEP68 MYO6 CCAR2 NAPSA USP48 LMO7 PIRT KIF18B PTPDC1 PRSS50 SEZ6L2 UXS1 RAVER2 MISP METTL18 ACCSL ATP6V1H FSIP2 TNFRSF11A HBS1L MIDEAS BCO1 KRT86 NEURL3 RBM44 ZNF530 ACAD10 GEN1 PNPLA1 LYAR ADGB A2ML1 SLC23A3 MAP7D1 HPDL ZSCAN31 KRT4 CHD9 SPATA31A3 GTF3C1 PTPN20 MBOAT4 CCDC122 ABCC6 PDE12 OLFM4 OAS1 ZSCAN30 KIF14 MTCL2 ZIM2 AGRP MLH3 MLPH MUC21 IMPA2 FBH1 ABCA10 APOA5 PNPLA6 NMI HSD17B3 ARSD ITGB4 UBXN11 EFCAB12 CDNF ADCY10 PPP1R3A ZBTB9 MYH3 SLAMF8 LRRC37A METTL25 GRM2 FKBP5 CHRNG PILRA ASIC2 SPATA6 P2RX7 PLXNB1 SAG LGALS7B WDFY4 TMTC4 SERPINA11 NEK11 DIRAS3 MYLK3 PRCP TTLL7 AFF4 RNF130 ARHGAP29 GEMIN5 KRT39 DOK2 PLXNA2 HELB PPP1R12B PPP1R3C MEFV HOOK2 OBI1 ODAD2 P2RY13 FBXW12 SLCO6A1 EVC ZMIZ2 SMC1B POGZ STS FAM161B BAIAP2L1 VWA8 RBM33 ART1 SPG11 ZWINT ARHGEF2 TP53BP2 ECD MTCL1 REC8 GOLGB1 CEP170B COL27A1 NACAD PRKX ZDHHC6 FHAD1 TOP3A APOB USP32 OVGP1 ELK4 PLXNB2 KIAA1328 TUT4 EXOC7 CHRNA2 DPPA5 GTSE1 NFS1 TPO NLRP14 NMT2 TUBGCP6

Column: 2430846.f1.xlsx-Table_S2-Unnamed_2
Genes (598): PPP1R7 TOMM70 AFAP1 ARHGAP4 SETD1B POGLUT2 B3GAT1 TLR8 OPN3 SLC30A7 MAP4K4 PAX1 WASF3 TBC1D16 HSBP1L1 ISCU PIGX GPR137B TEX22 BHLHA9 CCDC6 TRPV6 ZNF697 FUS ENTPD8 IGSF9B DUSP21 RBM10 URAD PYCR3 MBTD1 GRK7 SIX2 ABCG1 SOX12 SGMS1 RIC3 CDKL5 FRMD5 TESC BHLHE23 ZNF777 ATP6V1B1 NR2E1 COQ7 LAMTOR4 FKTN CCK ZNF358 GPX6 GPR26 RAD54L2 NAGPA NRROS PTBP1 TRIP6 ZNF385B TMEM278 ADO ZBTB21 PRKG1 NAP1L3 UCN GPR31 HSD11B1L FGFR3 SKI TAAR9 ATAD2 LDLRAD2 VGF LGI4 EPC1 HOXA11 NSRP1 ADRA2A NTRK1 TTBK1 JPH1 GJC2 CCKAR TTLL5 ADAMTS15 RPL10 KRT77 MAD1L1 NARF SLIRP BRSK2 RBM45 PPP1R1B SPIRE2 ACAP3 ASCL3 PURA CEBPE TBR1 CACNA1D LIG3 NEUROG2 SCAMP5 PRSS33 CRADD GAL3ST2 ADAT2 MMP25 ZNF615 SNAPC4 HIC1 PPP1R16B SLC15A2 ALKBH1 RSRC2 NUFIP2 COQ9 NFKBIL1 MALSU1 TIGD5 LARGE1 EREG OPRD1 ACOT4 TAF1 DTX4 GOT2 TP53RK IL17RD ERF RSRP1 EEF1D PRIM2 SAMD11 SLC35E4 AKAP8L BTBD19 CXXC5 LRRTM1 SERPINA3 LPAR5 SEH1L FOXJ2 MYL1 MAMSTR RNF225 PRF1 TRMT10C PAIP2 UBALD1 FGD1 PDE7B NELFA PRPF40A JMY NMUR1 SFRP1 DOLPP1 NXPH4 SOX21 SLC29A1 MEF2A LFNG SMUG1 TNNT3 NKPD1 PDIA5 BOP1 MAP3K11 ITPR3 EIF4ENIF1 CD93 TNFRSF6B FNBP1 TBC1D17 DESI1 NOTCH1 SLC9B2 FNDC8 GNPAT TMEM270 B4GALNT2 SCAF1 NOP14 EN1 ZNF835 CLPSL2 APBA2 TOMM40 ANXA13 SOCS1 TMEM26 COL1A1 BAIAP2 NPAS2 EGR2 EPN1 ARHGAP45 FSCN2 SRSF11 CAMKK2 HMX3 KCNQ2 ARK2C LONRF2 SLCO2A1 ACSL6 FNDC3B GDAP1L1 PLCD3 LMNB2 NXPE3 SUV39H2 ABCD1 SH3BGRL2 ANTKMT CCR4 KSR2 TNNI3 COPS3 GHRH TCEAL4 PRR33 SF3A2 TCFL5 GSC DOK7 SLC7A13 SIX4 NHLH1 TMEM35B BIN3 CRB1 ISM2 SHISA7 GNA11 GINM1 ZNF423 FUOM RTBDN WDTC1 MXRA7 MRI1 PTDSS1 VHL DIAPH1 HES3 ZMAT5 TMEM63C SF1 TMEM39A JPH2 RPTOR CREB3L2 PTPN18 PRPF38B NDST1 CCDC120 NRL NAT14 TNKS CX3CL1 SBNO2 POU4F2 THOC6 ZBTB10 ZSCAN2 DLGAP1 CD79A RBM23 REPIN1 ANO8 MMD2 MAU2 GJB3 WDR20 NAF1 ZNF398 RRS1 FTCD SEMA4G RGL1 RAD23A ZFP36L2 ZNF32 CMTM6 G0S2 GRAMD4 DUSP23 IGFBP7 CHD3 KCNG4 MBTPS2 DTNBP1 PRXL2A BARX2 RERE LAMP1 TEX19 NT5DC2 PODNL1 ADAT3 MICALL1 RPIA SDSL SIGIRR BCL11A MKLN1 GFUS NLRC3 MDGA2 TLX2 SLC9A3 PLEKHF1 DIPK1B OSBPL2 WAS U2AF1 NAGS TRIM35 GLIPR1L2 MXD3 SYNDIG1 CDC25B YARS2 SLC52A3 TAAR1 TMEM143 FLT1 AXIN2 ZNF142 RASAL1 GRIN1 FAM171A2 PSPN MYADML2 DAGLA RD3 EIF1 RIPK4 TUBGCP4 RGS9BP BCAS3 CCDC166 SEC14L3 VTI1B MTNR1B ATPSCKMT PIK3R5 SLC16A11 SLC25A1 KLHDC1 FRMD4B MED13 TM9SF2 CCDC124 ZNF300 RPGR NFATC2IP ETNPPL FBXO6 ID1 SLC30A1 CPEB3 BNIP3L RPUSD2 FAM20C RASAL3 KLF1 RNF19B FCHSD1 TBC1D10B OSCAR FBN1 SHC1 ZBTB12 MYRF RNF212B CASK HSF2 LBX1 FADS3 CLDN23 RAPH1 UBAP1L BEST2 SLC12A7 TPRG1 RFX1 ARAF IL4I1 LRFN4 ADM SLC6A18 NKAIN2 DUSP1 ATG16L2 EXOC8 JAG2 SPDL1 FNDC9 HS3ST1 MROH6 WDR4 ALKBH7 SLC35D3 SACK1H CLEC5A CTR9 PYM1 IRX3 ITGB2 KANK1 SYTL3 MRPL9 MOB3A RB1CC1 SNAP23 ERICH2 LTBR SOX30 PARD6G PPIF TERF2 CDCA4 CRELD2 NAPRT DNAJC21 NSMCE3 PIGZ MC5R VPS37B HCFC1R1 FLII ATP6V1G1 SHOX2 WDR1 FCHO1 TAC3 SBSPON ADCK1 ANGPTL6 TAL1 NCLN SRC GATC LRRC1 PARVB ERO1B ZNF319 FBXO41 KLHL14 HDGFL1 SMARCA4 FZD2 NAB2 MED16 CPNE8 MARVELD3 DLG1 DCP1B CFAP73 EPHB4 UHRF1 MAPK15 SHISA2 SERTAD2 RBM24 LHX2 ZNF496 DUSP15 ESPN JUP ATG5 SAPCD2 ASMT TNFRSF13B IL17RC JPH3 KCNH1 FOXF1 SLC45A4 ADAP1 TPST2 SFRP5 SOD3 PGAM2 PPP1R13B CD83 TBCB SOX4 FOXC2 NPBWR1 FAM167A NDOR1 NYX GFER PTPN5 INTS13 LRRTM4 P4HA2 STAG3 RCN3 AGAP2 DLK1 NEMP1 SLC19A1 SLC6A8 DMRTA2 MYPOP LRWD1 THBD LYPLA2 PHKB HLX MRPL20 SLC35A2 MMP23B CACNB1 AP5B1 PGAP2 OTUD6A DUSP7 PRR3 ARVCF TBC1D22A PTPN11 ZMYM3 CD248 TEAD4 DOCK7 DLX5 TFPI CCDC169 NRGN RUNDC3A TERF2IP CEBPB VAV1 PGLS CREB3L1 ACTC1 ZBED4 KREMEN2 DNAJC5B BARHL1 STX6 SH3BP5 U2SURP CCR10 PFKL EVX1 LMNB1 KLHL35 NTN1 NUDT8 CBY2 ATOH1 CACNG6 TSTD1 MSLN BRD1 UBE2S ZNF865 GIT2 ARHGAP10 PSMD8 DAAM1 MRPL14 MKRN1 CLIP2 EDNRB SPTLC2 NSUN6 SLC45A1 HOXC11 NFAT5 CWH43 GRK6 KCNT1 AQP3 CLDN5 PPP1R35 ONECUT3 SUPT6H CDX2 CCNL1 RILPL1 DMRT1 DMAP1 PBX1 PITX3 PTCHD4 MINK1 ADAMDEC1 RAB11FIP5 STK25 DKK3 TMEM121 CTBP1
